Gene lists read by software from the paper's tables and supplementary files (Rummagene). Names were converted to human gene symbols, whatever the organism studied; row order is not kept.

Genes (29): BTNL3, CCT8, CLEC2D, CNOT1, CPA5, EEF1G, FOXK2, GCC2, H2BC5, IRF2, IRF5, ITGB1BP1, KDM1A, KRT72, KRT73, LSM11, MIX23, MT1E, MT1F, P2RX1, PNMA3, RBPMS2, RPS26, SH3PXD2A, SLC38A1, THEM4, WAC, XAB2, ZNF595
Column: fmed-12-1636214.nxml-Table_2-Lasso

Genes (20): BTNL3, CLEC2D, CNOT1, EEF1G, FOXK2, GCC2, H2BC5, IRF2, ITGB1BP1, KDM1A, KRT72, KRT73, MIX23, MT1E, PNMA3, RPS26, SH3PXD2A, SLC38A1, THEM4, ZNF595
Column: fmed-12-1636214.nxml-Table_2-Elastic_Net

Genes (16): CCT8, CLEC2D, EEF1G, FOLR3, GCC2, IKZF1, IRF2, IRF5, ITGB1BP1, MIX23, MYOM2, P2RX1, SLC11A1, SLC38A1, XAB2, ZNF595
Column: fmed-12-1636214.nxml-Table_2-Random_Forest

Genes (23): ABCA1, AQP10, BTNL3, CLEC2D, CNOT1, CPA5, EEF1G, FOLR3, FOXK2, GCC2, GDPD5, H2BC5, IRF2, KRT72, KRT73, MIX23, MT1E, P2RX1, PHACTR4, SH3PXD2A, TFB1M, THEM4, ZNF595
Column: fmed-12-1636214.nxml-Table_2-SVM

Genes (14): CLEC2D, EEF1G, FOLR3, FOXK2, IRF2, KRT72, KRT73, MIX23, MT1F, P2RX1, RBPMS2, SLC38A1, XAB2, ZNF595
Column: fmed-12-1636214.nxml-Table_2-GBM

Genes (17): CLEC2D, CPA5, EEF1G, GCC2, GSTT1, IRF2, ITGB1BP1, MIX23, MYOM2, P2RX1, PNMA3, RPS23, RPS26, SH3PXD2A, SLC38A1, WAC, XAB2
Column: Supplementary_file_1.xlsx-Table_S3-Lasso

Genes (13): CLEC2D, EEF1G, GCC2, IRF2, ITGB1BP1, MIX23, MYOM2, PNMA3, RPS26, SH3PXD2A, SLC38A1, WAC, XAB2
Column: Supplementary_file_1.xlsx-Table_S3-Elastic_Net

Genes (9): CLEC2D, IKZF1, IRF2, IRF5, ITGB1BP1, MIX23, P2RX1, SLC38A1, XAB2
Column: Supplementary_file_1.xlsx-Table_S3-Random_Forest

Genes (11): CLEC2D, CPA5, EEF1G, GDPD5, IRF2, MIX23, MYOM2, RPS23, SH3PXD2A, SLC38A1, XAB2
Column: Supplementary_file_1.xlsx-Table_S3-SVM

Genes (11): CLEC2D, EEF1G, FOLR3, IKZF1, IRF2, ITGB1BP1, MIX23, RPS23, SH3PXD2A, SLC38A1, XAB2
Column: Supplementary_file_1.xlsx-Table_S3-GBM

Paper: PMC12308849
